Paper: PMC11401940
Source: Rummagene, which extracts columns of genes from supplementary tables. Genes are given as human symbols even where the study used another organism, and not in the table's order.

Column: 41698_2024_703_MOESM2_ESM.xlsx-Supplementary_Table1-Unnamed_1
Genes (233): CCL3, MMP1, IL6R, FFAR2, CXCR2, ACTA2, CCR10, IL10, FGFBP2, FCGR3B, CYBB, VWF, TBX21, CD79B, HLA-DMB, CSF1, CCR2, VSIR, COL11A1, TGFB3, CCL8, NOS3, PRF1, LAMA3, ENG, COL4A1, SIGLEC1, CXCL8, CD160, IKZF4, GNLY, PDCD1, TIGIT, VEGFB, CR2, TNFSF9, COL1A2, NCR1, IRF5, KIR2DL4, HLA-DPB1, CD68, CD163, IFNB1, CTLA4, HLA-DMA, KLRC2, MFAP5, CD83, PDGFRB, XCR1, FAP, COL1A1, ADAMTS5, CCL11, FGF2, TGFB2, MMP7, CCR4, CCL2, IL2, CD244, COL3A1, ZAP70, MIF, CA9, LUM, IFNA2, TNFRSF17, CCL7, MSR1, CD3E, TAP1, COL6A2, ADAMTS4, MMP2, NCR3, TNFRSF13B, FLT1, FBLN1, CD3G, CCL15, PDCD1LG2, MS4A1, IL22, KLRF1, CXCR4, IL6, CD8B, CSF2RA, TGFB1, B2M, LGALS9, TNC, CD274, PDGFC, MMRN1, IDO1, HLA-A, IFNG, KLRK1, STAT4, CD5, KITLG, EOMES, TEK, CD80, COL6A3, TNFRSF9, TNFRSF13C, CCL1, CD70, PGF, PRTN3, TNFRSF4, CDH5, TNFSF4, LAMC2, BTLA, IL12RB2, LAMB3, ELN, MMP12, NOS2, COL6A1, MMP11, PDGFRA, FN1, CXCL9, IKZF2, GZMK, NCOR2, XCL1, CD27, VTN, GZMH, CSF3R, CCL5, TNF, CX3CL1, CCL22, TNFRSF18, CD40, CD22, CXCL11, IL23A, CD8A, CD86, IL13, ANGPT2, TAP2, FASLG, CXCL2, MMRN2, CD79A, HLA-DRA, HLA-C, LGALS7, TRAT1, CIITA, NKG7, CD248, CXCL12, VEGFC, LRP1, HLA-DPA1, CCL26, MPO, GZMA, IL4I1, VEGFA, TNFSF10, CCL4, CTSG, CSF3, ICOSLG, SH2D1B, PTGS2, COL5A1, IL12A, ARG1, IL12B, CD28, CXCL1, LOX, CSF1R, PAX5, HLA-B, IL5, SOCS3, CXCR3, PGLYRP1, MRC1, CD19, FOXP3, ELANE, ANGPT1, CCR8, CX3CR1, CD177, CXCL5, CCL17, IL4, GZMB, KDR, CCL28, TAPBP, CCR3, IL21, PLOD2, CXCL10, CSF2, HLA-DRB1, HAVCR2, MMP9, ICOS, CLEC14A, IL1B, FCRL5, CD226, CD3D, BLK, MMP3, LAG3, STAP1, NLRC5, HLA-DQA1, CXCR1, CD40LG, ITK, HLA-DQB1, CMKLR1, VCAM1

Column: 41698_2024_703_MOESM2_ESM.xlsx-Supplementary_Table2-Unnamed_1
Genes (828): WNK1, FCGR2B, SLC39A10, MMP2, PIK3CD, OXTR, LUM, CXCR4, DCAF1, TAGLN, CASP3, GLRX, EFNA1, NOD2, CXCR5, LRRC15, DNM2, CXCL16, ERAP2, VEGFA, PSMB8, XPNPEP1, CCL21, RAB4A, F3, PPP2R3C, COL4A1, MAFF, COL4A2, CDKN1A, TLR4, EPHB2, PELI1, BCL3, SPN, DOCK11, HLA-DQB1, ENO2, PARP3, FOS, SPP1, IL6, CLEC4E, CD8A, PPIB, GPI, HLA-DOA, RAB34, AP3D1, KDM3A, DUSP1, MSX1, SDC3, HDAC4, RAB32, ANXA2, PIK3CG, WDFY4, IL9, PHB1, SLC37A4, ERCC1, NCKAP1L, RIF1, KMT5B, SHLD1, CLCF1, RIPK2, NID2, PFKP, SGCD, PPP1R3C, SH3KBP1, BTK, TNFRSF12A, IFNB1, EDIL3, IER3, CD1E, CCL5, BST2, TNFSF13B, IKZF3, IFNA13, BGN, IL7, FZD8, UNG, CDK2, ABI3BP, HLA-A, CALU, CD1A, HDAC5, LNPEP, CASP6, PRKDC, ENO3, SIAH2, FBN2, XCL1, PNRC1, TCF3, CCN2, IFNA6, RAG1, FZD9, ECM2, SAT1, HLA-DQA2, FAS, DPYSL4, CXCL6, BCL6, PGAM2, NBN, ENO1, RHOB, CXCL11, B4GALNT2, IL40, IL2, GYS1, IFNA14, SLC6A6, SNTB1, LILRB1, CEBPG, NCAN, SLIT2, SLC2A3, TGFB3, CR2, S100A7, SYK, BDNF, NHEJ1, THOC1, HSPA5, IL6R, HSPD1, CDKN1C, IGFBP3, MYB, INHA, KIT, IL4, FBLN1, HLX, ITGB5, LAX1, PPFIA4, TPM4, VCAM1, WIPF1, FBN1, GPC3, BAX, MYLK, ATF3, GLIPR1, CLEC4M, TNFSF14, PCID2, IFNA5, LRRC8A, LOC102724971, RBPJ, PTPRC, ITGAV, PYGM, LAPTM5, GPR183, SOCS5, IL12RB1, CD40, CTSS, PLCG2, ZFPM1, IL4I1, PRKCB, SMAD7, CTSV, CDKN1B, JUN, AICDA, SERPINE2, PHB2, SGCB, COL16A1, CTSH, PLOD3, CAVIN3, HLA-DRB5, WAS, MSH2, YTHDF1, PPP1R15A, CD19, CCL26, ALDOA, P3H1, TGM2, ETS1, CMTM7, TGFB1, FAM162A, PFKFB3, GBA1, P4HA1, WSB1, UGP2, LAMA3, BMP1, HLA-G, CXCL13, ANXA1, MALT1, IL27RA, SPI1, CD46, NAGK, IFNA4, CDH6, SDC2, CCN1, PGF, YY1, MMP3, APLP1, PKN1, PLAC8, MLH1, VHL, TLR9, TREM2, ANPEP, B2M, CCL19, HLA-B, DKK1, GALK1, IFNA8, ADGRG3, CAPG, SLAMF8, TBX21, CTSD, MKI67, BCAN, BTG1, RAB33A, CD38, SRPX, SYVN1, LOC102723407, GAPDHS, CDH11, HMOX1, XCL2, DOCK10, HHEX, VCAN, LDHA, IRS2, TNFSF4, HOXB9, PTX3, PDK3, GAA, RC3H2, NFKBIZ, TNFRSF4, IL18R1, LILRB2, TIRAP, LOXL1, CDH17, CD180, MXRA5, VLDLR, PDK1, CD86, COL1A1, DST, LGMN, CCR2, NOCT, SGCG, GATA3, QSOX1, CD79A, SLAMF6, PDGFRB, SLC25A1, MAGEE1, COL3A1, RPS6, LOXL3, NTM, CD79B, ITGA4, PGM2, TPI1, CD74, COL8A2, PAXIP1, PLOD2, CLEC4A, ATP7A, PIM1, BAK1, TICAM1, TMEM102, HK1, ERO1A, PMP22, CETN3, SCG2, CHST2, IFNA7, IL13, EMP3, CADM1, EXOSC3, TPST2, CD320, RARA, CTHRC1, NFKBID, FOXJ1, WNT3A, SAP30, ADAM17, NDST2, ADAM10, ADAM12, CA12, LYL1, RRAGD, PCK1, PTHLH, HACL2, HLA-DRA, PTPRJ, AURKA, RAB8B, FGL2, HS3ST1, BRS3, CD70, RFTN1, KIF5A, TGFBR3, SWAP70, CASP8, CD1B, TNFRSF13C, FSTL3, RABL3, NEDD4L, TMEM45A, ATM, IFNA17, HDAC9, HAVCR2, PSEN1, CXCL10, SASH3, PFKL, CXCL12, SELENBP1, LFNG, LDHC, THBS1, KLHL24, IGBP1, IRF8, IRF4, DCN, AHR, CD1C, LY9, MAD2L2, SNAI2, CD44, EXO1, FUCA1, P4HA2, FLT3, MFSD6, BATF, POSTN, PKP1, LGALS1, HLA-DPB1, HLA-DRB3, JAK3, LOXL2, IFNA16, GADD45B, HLA-DRB4, FCRL1, DTNA, DNAJB9, PRKCD, GCK, SLC6A8, SHLD2, CXCL1, VIM, BNIP3L, SLC15A4, SPARC, ITGAL, MCM6, GCNT2, MATN2, ADM, LALBA, IDS, MAP3K1, DPYSL3, ERRFI1, TMEM98, PTPN6, CHRNA4, TNIP2, LGALS9, TFPI2, XBP1, SEMA4A, TNFSF18, IGFBP1, ADORA2B, CCND1, MDK, IL23A, NFAM1, TPD52, INHBA, IFNE, ICOSLG, FOXP1, MYBL2, ALDOC, HLA-C, TFRC, TGFBI, CCNB1, TNC, NOTCH2, LRP1, ELN, HLA-DOB, FMOD, MEST, HMCES, MTOR, DCLRE1C, CP, EIF2AK4, PLEC, FCER1G, TP53BP1, TRAF6, GPX7, HTRA1, AREG, CRLF1, TCIRG1, TAPBPL, MNDA, PRSS2, STBD1, DDIT4, COL1A2, NDST1, ITM2A, ARL8B, IL18, CDH2, STK39, COL5A3, FN1, PKLR, MEF2C, TSC1, CCL3, PAM, HLA-DPA1, CD1D, COL5A1, PSME1, ITGA5, GAPDH, LAT2, NOD1, SERPINE1, LARGE1, MATN3, APLF, LXN, GAPT, TNFRSF21, GADD45A, MGP, MT2A, TES, ST3GAL1, IL27, EP300, ACKR3, SULT2B1, PGM1, RGS4, TAP2, SAR1B, CTSF, STC1, PHKG1, NKX2-3, ECM1, CHST3, SLC25A5, TNFSF13, AURKB, S100A4, CD81, NDFIP1, NDRG1, GPC4, MYH9, CD27, FSTL1, PDGFB, MT1E, FBP1, ZBTB7B, HLA-DQA1, ICAM1, THY1, AZGP1, MIF, B3GALT6, CLEC4D, ZFP36, THBS2, ITGB3, HLA-DQB2, PFN2, SAMSN1, MFNG, MR1, SDC4, RAB10, ISG20, HMGB3, FOSL2, FOXO3, TIPARP, AK4, ITGB1, IKBKB, IL4R, FOXP3, CTPS1, ENTPD7, CAV1, FAP, SCARB1, NFIL3, PRDX5, FGF2, BHLHE40, BLK, GAS1, SUPT6H, COLGALT1, SKAP2, ZNF292, HDLBP, SLC11A1, ZBTB7A, KLF6, TNFAIP3, ITFG2, BCL2, RAB27A, FBLN2, SFRP1, RNF8, SLC2A1, ATG5, ZAP70, LCP1, ZC3H12A, MS4A1, EXOSC6, IFNG, TPBG, CSRP2, ID2, PPARGC1A, CCNE1, COL11A1, NR3C1, PTGER4, PCOLCE, LIG4, TIMP3, STAT5B, NSD2, PRRX1, HLA-DMA, AP3B1, COPA, IL23R, GBE1, AKAP12, RORC, AMPD3, PTK2B, IRF2BP2, POU2AF1, GPS2, MARCHF1, THEMIS2, MXI1, TPM2, IL7R, IFNW1, HFE, SDC1, GEM, MCM7, COL12A1, KMT5C, TNFRSF11B, CEACAM1, SPOCK1, CCN5, HK2, PRKCZ, ESCO2, CD209, DAB2, RAG2, ONECUT1, CD80, AKAP17A, MMP14, IGLL5, HLA-DMB, PLK1, KDELR3, HLA-DRB1, COL6A3, ACE, EDN2, BAD, RAB35, CD22, EXT1, VEGFC, LGALS3, BST1, IFNA21, MARCHF8, EGFR, FLNA, GPC1, DDIT3, F2RL1, LAMA2, SHLD3, RASGRP1, SFRP4, SERPINH1, RELB, CR1, CD68, FBLN5, IGFBP4, IDE, KLF7, FOXC2, PIKFYVE, IFNA2, FCRL3, OXSR1, IFNL1, RC3H1, TREX1, FNIP1, TAP1, NFATC2, CAVIN1, IFNK, CD59, ANKZF1, SLIT3, DEFA1, PYCARD, MSH6, HAS1, COL5A2, MCM2, CCL27, TBC1D10C, IL12B, CALD1, HMGB1, SP3, COMP, STC2, ZFP36L2, LAMA1, CTSL, GRHPR, CTLA4, CCR6, IL10, TXLNA, LOX, ZFP36L1, PDLIM4, IL21, JMJD6, PMEPA1, PAWR, PLAUR, BUB1, WNT5A, CD300A, IGFBP2, IFNA10, GON4L, ERAP1, CALR, TIMP1, SLC12A2, BLNK, LYN, NNMT, CD40LG, VAV3, CXCL8, PLIN2, RNF168, ANGPTL4, MZB1, ABL1, ADA, ALDOB, TKTL1, EZH2, IL15, FERMT2, CITED2, LAMC1, PLCL2, IL32, COL6A2, TYROBP, IGLL1, PGK1, PTPN2, MMP1, PVR, E2F1, IL11, CCR7, CTSE, EOMES, NT5E, STAT6, STAT3, PCOLCE2, CD28, DEFA1B, MYL9, IGL, PRKCA, EFEMP2, BANK1, LEF1, TP53, TPM1, APBB1IP, ABCB9, BASP1, ATAD5, EFNA3, RAB3C, ACTA2, SLC2A5, TAPBP, TRAF3IP2, RAB5B, HEXA, CARD11, CAP2, MFAP5, DLL1, RAB6A, IL5, RAB3B, CRACR2A, GJA1, TNFRSF13B, COL7A1, PLOD1, ITGA2, IFNA1, CCNG2, HLA-F, INPP5D, LAMC2, RORA, NLRP3, CHRNB2, PDIA3, HLA-E, GREM1, NTRK1, IFI30, KDM5D

Column: 41698_2024_703_MOESM2_ESM.xlsx-Supplementary_Table3-Supplementary_Table3_Gene_list_of_IRE_Sig
Genes (40): RPL36, CCL5, DNAJC5B, XCL2, AJUBA, RPL13A, FGD6, BTNL9, PVRIG, RPL27, RPLP2, CREB3L4, PIK3CB, BCAS1, RPL23A, ZNF714, SEMA7A, RBM33, HYOU1, WNT5A, KYNU, EEF1A1, RRM2, CNR1, CYB5D2, LILRB4, UQCRH, RPL32, RPS12, RPLP1, ZFAND6, RPS14, BCL6, RPL24, ZBTB32, MLH1, CD82, LAPTM5, NECTIN2, TAS1R3

Column: 41698_2024_703_MOESM2_ESM.xlsx-Supplementary_Table3-Unnamed_1
Genes (40): LEF1, FCRL4, IKBKG, PLEKHJ1, AARS2, ZNF557, SND1, CEACAM1, KCNK2, SMIM14, BCL2A1, RPL38, IFNA4, PHPT1, ADPRH, PINK1, BPNT1, STK39, BIK, NPM1, ZBTB17, RGS13, BRMS1L, PPIP5K1, CD34, RPL41, TCEA1, CDCA3, PLEKHG7, THY1, RPS10, TROAP, CD53, TNFSF14, IFNW1, IFI30, PPA2, RPS6, ALDH1B1, TFEC

Column: 41698_2024_703_MOESM2_ESM.xlsx-Supplementary_Table3-Unnamed_2
Genes (47): METAP2, CR2, TFRC, FCGR1A, OAZ1, XCL1, GOLM2, ABCC1, ROCK2, ELF1, SMN1, CCR2, EEF2, GRAMD1C, PTPN2, CD48, SFPQ, RBMX, TNFRSF13B, LCK, COL4A3, MYEOV, LY86, PRSS16, TMEM38B, TEX9, CCNC, TRAPPC14, PARP3, CHCHD2, CCNB1, TOMM7, KLHL3, PRC1, COX4I1, CHAD, COMMD4, ADAM10, CCR7, AIM2, COCH, TNFSF9, MBD2, TOR3A, IL23A, MELK, KLF10

Column: 41698_2024_703_MOESM2_ESM.xlsx-Supplementary_Table3-Unnamed_3
Genes (47): LPCAT1, DDAH1, MRPL34, NCAPG2, RPS20, RPL30, EEF1B2, ALPL, SNRPA, RASSF6, LRRC8A, FCGR2B, WNK1, IL15, TRMT11, RPL27A, CDK1, RPL39, ATN1, RPS28, RPS18, RPL31, RPS25, EIF3L, RPS16, SLC25A6, ZBTB20, KCNN4, CXCL10, CTSH, TMEM102, RPS4X, TK1, SS18L2, PAWR, TMBIM6, CD70, SCIMP, TMEM273, JCHAIN, SERPINA9, ABL1, FOXP3, TIMM13, TESPA1, RPS8, CD80

Column: 41698_2024_703_MOESM2_ESM.xlsx-Supplementary_Table3-Unnamed_4
Genes (44): RPS11, ICOSLG, UBQLN1, INHBA, PTPN6, RAG1, UGGT2, CAMP, RELA, GPALPP1, RPL23, PYCR1, SPINT1, CCL21, BAIAP3, ILDR1, PRCD, TESK2, EHBP1L1, CCL27, RNFT2, COX7C, SAMD12, FCRLB, CDCA5, WEE1, NTNG1, AMOT, FCGR3A, USP19, SNRPD2, ABHD14B, SLC25A35, ADAM17, TXNDC5, DAAM1, ENO1, GPR25, DBP, CD81, AKAP17A, RPS23, PDXP, SUCLA2

Column: 41698_2024_703_MOESM2_ESM.xlsx-Supplementary_Table3-Unnamed_5
Genes (42): OXSR1, ZC3H14, ADA, NOL3, CBLB, S100A7, RPL7, UROD, HLA-E, CEP70, RFT1, SPINK2, H4C3, UBE2C, DUT, MOB3A, DUSP3, GSTZ1, NUBP1, PUS7, PARPBP, ARID5B, RPL11, FASTKD1, SLC12A3, SF3B6, SPC25, MZB1, RPL35, RCC1, BTN2A2, CXCL13, IL6, BRIP1, SSPN, TBCCD1, C5orf34, TRO, NEK6, SMIM20, EXOSC3, EPHA4

Column: 41698_2024_703_MOESM2_ESM.xlsx-Supplementary_Table9-Supplementary_Table9_Summary_of_ICB_enhancer_genes_and_ICB_suppressor_genes
Genes (187): RBM22, CATSPER4, TSC1, RACGAP1, CHMP3, PRKRA, CBX6, RIPK1, POLR2A, TADA1, PSMA3, AURKA, BAHD1, DENND1B, BAZ2B, EGLN1, ARHGEF16, SASH1, ARID1A, SETDB1, B2M, CHD3, CXCR4, LIN28A, CRB1, HMGB3, CTNNB1, UHRF1, HMGN1, PNO1, RNF43, CCN1, PRDM6, MEGF6, RB1, MBD3L1, TENT5B, RNF4, DMRTB1, TP53RK, TAF8, DICER1, SUZ12, SARS1, NUDC, LCK, PAK2, CENPA, UBXN11, EGLN3, EXOC2, PPP1R15B, INTS12, RBM6, NTMT2, MTA2, DNMT3L, MED8, RGS8, LGALS14, IL12A, SETD5, XRN1, PHF8, PRKAB2, BTG3, INPP5K, FMR1, NTHL1, STIM1, ITGAV, UNKL, MAP2K3, HIF1A, ZC3H12A, CDK9, ADAR, STUM, HHIPL2, FUBP1, CBX7, MTA3, TINAGL1, CEP85, UBE2C, CELSR2, PRDM5, YTHDF1, MSL3, TRIM28, MPL, NEIL1, METTL25, HDAC3, RPS11, SAMD3, LAMTOR3, HLTF, ZCRB1, RAB33B, TNFSF9, RNF2, NIP7, MATR3, SUPT7L, HDAC1, PRDM11, APOBEC4, SMARCE1, ATRN, GAK, VHL, HMGB4, KRAS, PDCD11, RBBP4, LENEP, CTCF, BRWD3, ATF2, CCNC, TDRKH, GLIS1, ASF1A, ALKBH3, ATAD2B, HNRNPK, BRCA2, OGFOD1, LGALS16, ASH2L, HNRNPH2, ARID2, RPL7, SSB, HEMK1, PUM2, ACTL8, TPRG1L, RACK1, RAD54B, ARPC5, ALG1, NAP1L3, ELAVL3, GRHL1, WRAP73, PCBP3, ENG, RGS16, NR0B2, PEX10, PDPN, TP73, LGALS13, SIRT4, RNASE12, PCBP4, RCOR2, DNMT3B, FUBP3, EPHA6, UHMK1, STAT1, ATRX, CHAF1B, CSDC2, PTGER4, PTEN, TRNP1, BRD1, ESCO2, UHRF2, EDEM3, SMNDC1, DKC1, UNK, KAT8, MAPK3, NCOR2, ECT2, HNRNPM, TIAL1, RUVBL1, CTCFL, LTBR, IL1R2
